Paper: PMC6188897
Source: Rummagene, which extracts columns of genes from supplementary tables. Genes are given as human symbols even where the study used another organism, and not in the table's order.

Column: pbio.2006057.s020.txt--Well
Caption: against a phage pair versus the constituent phages individually. Raw data are provided in **S5 Data**  Resistance mutation frequency for PAO1 against individual and pairwise combinations of phages.(TXT)  Click here for additional data file
Genes (32): ACKR2 ARHGEF15 ATP5PF BAG6 C12orf57 C2 C3 C4A C5 C6 C6orf47 C7 C9 CD80 CENPX CLIC1 DIO2 DIO3 ENPP3 F10 F11 F2 F3 F5 F7 F9 GPANK1 MAB21L3 NDUFA2 PLEKHM1 UBA7 WHR1
